Paper: PMC9807165
Gene lists read by software from the paper's tables and supplementary files (Rummagene). Names were converted to human gene symbols, whatever the organism studied; row order is not kept.

Column: fnut-09-1045805.nxml--Primer
Caption: of target genes and reference genes were obtained from GenBank and are shown in **Table 1**  Primer sequences used for real-time RT-qPCRPRPSAP1PPATXORHPRTAPRTUOXGAPDH
Genes (6): PPAT, XDH, APRT, PRPSAP1, HPRT1, GAPDH
